Paper: PMC7198854
Source: Rummagene, which extracts columns of genes from supplementary tables. Genes are given as human symbols even where the study used another organism, and not in the table's order.

Column: Table_1.XLSX-BRCA_top100_candidate-The_top_100_candidate_driver_genes_of_BRCA
Caption: validation. Hence, only the top 100 candidate driver genes (detailed lists are in the **Supplementary File**)  Click here for additional data file
Genes (100): ABL1, AKT1, AR, ARRB2, AURKA, BCAR1, BCL2, BRCA1, CALM1, CAV1, CBL, CCND1, CDC42, CDH1, CDKN1A, CDKN1B, CREB1, CTNNA1, CTNNB1, EGF, EGFR, EP300, ERBB2, ERBB3, ESR1, FOS, FYN, GNAI2, GNAI3, GNGT1, GRB2, HDAC1, HDAC2, HIF1A, HRAS, HSP90AA1, IFNG, IKBKB, IL2, ITGB1, JAK1, JUN, LCK, LRP6, LYN, MAPK14, MAPK3, MAPK8, MAX, MYC, NFKB1, NFKBIA, NUP214, PAK1, PCDHGA8, PIK3CA, PIK3R1, PIK3R3, PLCG1, PLK1, PRKACA, PRKCA, PRKCB, PTPN11, PXN, RAC1, RAC2, RAC3, RAF1, RASA1, RB1, RELA, RHOA, RPS27A, SHC1, SMAD1, SMAD2, SMAD3, SMAD4, SOS1, SP1, SRC, STAT1, STAT3, STAT4, STAT6, TERT, TFAP2A, TNF, TP53, TYK2, VEGFA, WDR77, YWHAE, ZNF22, ZNF25, ZNF436, ZNF80, ZNF835, ZSCAN2

Column: Table_1.XLSX-KIRC_top100_candidate-The_top_100_candidate_driver_genes_of_KIRC
Caption: validation. Hence, only the top 100 candidate driver genes (detailed lists are in the **Supplementary File**)  Click here for additional data file
Genes (100): AKT1, AR, ATM, AXIN1, BCAR1, BCL2, BIRC5, CALM1, CASP2, CBL, CDC42, CDKN1A, CLTC, CREB1, CREBBP, CRK, CTNNA1, CTNNB1, EGF, EGFR, EP300, EPAS1, ERBB2, ERBB3, ESR1, FLT1, FOS, FYN, GAB1, GRB2, HDAC2, HDAC3, HIF1A, HNF1A, HRAS, HSP90AA1, IKBKB, IL2, ITGB3, JAK1, JAK2, KDR, KIT, MAP3K3, MAPK3, MAPK8, MAX, MET, MTOR, MYC, NFKB1, NFKBIA, NGF, PAK1, PCDHGA2, PCDHGA7, PCDHGC5, PIK3CA, PIK3CB, PIK3R1, PLCG1, PLCG2, PLK1, POU2F1, PRKCA, PRKCB, PRKCG, PRKCZ, PTEN, PTK2, PTK2B, PTPN1, PTPN11, PXN, RAC1, RAF1, RASA1, RB1, RELA, RHOA, RPS27, SDC2, SHC1, SMAD1, SMAD2, SMAD4, SOS1, SP1, SRC, STAT1, STAT3, TEK, TP53, TRAF2, TRAF6, TSC2, TYK2, UPF3B, VEGFA, YWHAE

Column: Table_1.XLSX-HNSC_top100_candidate-The_top_100_candidate_driver_genes_of_HNSC
Caption: validation. Hence, only the top 100 candidate driver genes (detailed lists are in the **Supplementary File**)  Click here for additional data file
Genes (100): AKT1, APC, AR, ARRB2, BCAR1, BCL2, BCL2L1, CALM1, CASP8, CAV1, CBL, CDC42, CDKN1A, CDKN2A, CEBPA, CREB1, CRK, CTNNB1, EGF, EGFR, EP300, ERBB2, ERBB3, ESR1, FANCL, FAT1, FGFR2, FYN, GAB2, GRB2, HDAC1, HDAC2, HDAC3, HIF1A, HRAS, HSP90AA1, IKBKB, IL2, IL2RG, ITGA6, ITGB1, JAK1, JAK2, JUN, LCK, LYN, MAP2K1, MAPK1, MAPK14, MAPK3, MAPK8, MAPK9, MAX, MET, MYC, NFKB1, NGF, NOTCH1, PAK1, PIK3CA, PIK3CB, PIK3CD, PIK3R1, PLCG1, PRKACA, PRKCA, PRKCB, PRKCZ, PTEN, PTK2B, PTPN11, PXN, RAC1, RAF1, RASA1, RB1, RBBP7, RELA, RHOA, RXRA, SHC1, SMAD2, SMAD3, SMAD4, SOS1, SP1, SRC, STAT1, STAT3, STAT6, SYK, TGFBR1, TGFBR2, TNF, TNFRSF1A, TP53, TRAF2, TRAF6, TYK2, VEGFA

Column: Table_1.XLSX-THCA_top100_candidate-The_top_100_candidate_driver_genes_of_THCA
Caption: validation. Hence, only the top 100 candidate driver genes (detailed lists are in the **Supplementary File**)  Click here for additional data file
Genes (100): AKAP9, AKT1, ALK, AR, ARRB2, BCAR1, BRAF, CAV1, CDC42, CTNNB1, DYNC1H1, EIF1AX, ERBB2, ERBB3, GNGT1, GRB2, HDAC2, HDAC3, HDAC4, HRAS, HSP90AA1, ITGB1, ITGB3, ITGB4, JAK3, JUN, KRAS, MAP2K1, MAP3K3, MAPK8, MET, MYC, NDEL1, NKX2-1, NLK, NRAS, NTRK1, NTRK3, PCM1, PDGFRB, PIK3CA, PIK3R1, PIK3R2, PLCG1, POU2F1, PPARG, PPP2R5C, PRKACA, PRKAR1A, PRKCA, PRKCB, PRKCZ, PTEN, PTK2B, RAC1, RASA1, RET, RHOQ, RPL9, RPS27A, RPS28, RXRA, RXRG, SNAI2, SNRNP40, SOCS3, SOS1, SP1, SRC, STAT1, STAT3, SUFU, TERT, TGFBR1, TGFBR2, TNFRSF1A, TP53, TRIM24, U2AF2, VEGFA, WT1, YWHAE, YY1, ZNF467, ZNF560, ZNF629, ZNF648, ZNF679, ZNF69, ZNF707, ZNF716, ZNF732, ZNF766, ZNF77, ZNF789, ZNF799, ZNF80, ZNF844, ZNF90, ZSCAN10

Column: fgene-11-00377.nxml--BRCA
Caption: the sensibility to the mutation frequency of our method. The results are shown in **Table 1**  The top 10 candidate drivers of different cancersCandidate genesTP53AKT1EGFRPIK3CAERBB3MAPK1CTNNB1MAPK3STAT3PIK3R1HRASEIF1AXSRCNRASKRASTRIM24HSP90AA1
Genes (13): AR, CTNNB1, EGFR, HIF1A, JUN, MAX, MYC, PAK1, PIK3CA, PIK3R1, RELA, SRC, TP53

Column: fgene-11-00377.nxml--Unnamed_3
Genes (17): AKT1, CTNNB1, EGFR, EIF1AX, ERBB3, HRAS, HSP90AA1, KRAS, MAPK1, MAPK3, NRAS, PIK3CA, PIK3R1, SRC, STAT3, TP53, TRIM24
